Gene lists read by software from the paper's tables and supplementary files (Rummagene). Names were converted to human gene symbols, whatever the organism studied; row order is not kept.

Genes (411): ABCC8, ACP5, ACTA2, ADH1C, ADRA2A, AFAP1L2, AGTR1, AKAP19, AKR1C3, AKR7A3, ALDH1B1, ANK2, ANO7, ANPEP, ANXA1, ANXA13, APOC1, APOE, AQP1, AQP8, AREG, ARHGAP24, ARX, ASCL2, ATOH1, ATP5F1E, AVIL, AXIN2, AZGP1, B3GNT6, BANK1, BATF, BCAS1, BEST2, BEST4, BMP4, BMX, BRCA2, C1QA, C1QB, C1QBP, C1QC, C3, C3AR1, CA1, CA2, CA4, CA7, CADPS, CALB2, CCL19, CCL20, CCL4, CCL5, CCR1, CCR7, CD14, CD163, CD177, CD2, CD24, CD27, CD274, CD3D, CD3E, CD3G, CD40LG, CD5, CD6, CD68, CD69, CD7, CD79A, CD79B, CD83, CD8A, CD8B, CDCA7, CDH5, CDHR5, CDK15, CDK6, CDKN2B, CEACAM1, CEACAM5, CEACAM6, CEACAM7, CEP126, CES1, CES2, CFTR, CHGA, CHGB, CHI3L1, CHI3L2, CHP2, CKAP4, CLCA1, CLCA4, CLEC9A, CLU, CMA1, CMBL, COL11A1, COL17A1, COL19A1, COMP, CPA3, CPE, CREB3L1, CRYAB, CRYBA2, CST7, CTHRC1, CTLA4, CTSB, CTSE, CTSG, CXCL10, CXCL11, CXCL12, CXCL13, CXCL3, CXCL9, CXCR4, CXCR5, CYBB, DAB2, DEPP1, DERL3, DES, DMBT1, DNAJC12, DNASE1L3, DPYSL3, DUOX2, EBPL, EGFR, EPHB3, ERLN, ETS1, ETV1, FABP1, FABP2, FAP, FBP1, FCER2, FCGR3A, FCN1, FCRL1, FCRLA, FERMT1, FEV, FFAR4, FKBP11, FOXA3, FOXP3, FRZB, FYB1, FZD7, GALNT5, GALNT8, GATA2, GCG, GIMAP7, GNA11, GNLY, GPR183, GPRC5C, GPRIN3, GPX2, GREM1, GUCA2A, GUCA2B, GZMA, GZMK, HAVCR2, HDC, HEPACAM2, HES6, HHLA2, HLA-DPB1, HLA-DRA, HMGB2, HPGDS, HRCT1, HTR3E, ICOS, ID2, IDO1, IER5, IFI27, IFI6, IFITM1, IFITM2, IGFBP7, IL17RB, IL1B, IL1RAPL1, IL1RN, IL22, IL2RA, IL32, IL33, IL33R, IL4I1, IL6, IL7R, IMPDH2, INHBA, INSL5, INSM1, IRAG2, IRF8, ISL1, ITGAX, ITK, ITLN1, KIF23, KIF5C, KIT, KLK1, KLK7, KLRB1, KLRC2, KLRD1, KRT1, KRT23, KRT80, KRT86, KRTCAP3, L1TD1, LAG3, LAMC2, LAMP1, LCN2, LEF1, LEFTY1, LEPROTL1, LGALS2, LGR5, LILRA4, LOX, LRATD1, LTB, LYVE1, MAF, MAOB, MB, MCEMP1, MEIS2, MFAP5, MKI67, MLPH, MMP1, MMP11, MMP12, MMP2, MMP3, MMP7, MMP9, MRC1, MS4A1, MS4A12, MS4A2, MS4A7, MS4A8, MSLN, MT1A, MUC12, MUC17, MUC5B, MYC, MYH14, MZB1, NCOR2, NEUROD1, NKG7, NKX2-2, NOSIP, NOTCH3, NOVA1, NXPE4, ODF2L, OLFM4, OTOP2, PAX4, PAX5, PBK, PCLAF, PDE4C, PDGFRA, PDZK1IP1, PECAM1, PERP, PI3, PIGR, PLCE1, PLPP2, PLVAP, PLXND1, PPDPF, PPP1R1B, PRDX4, PRF1, PROX1, PRPH, PRSS23, PSTPIP2, PTGER4, PTTG1, RAB26, RAB3B, RAP1GAP, RARRES2, RBP4, REG1A, REG3A, REG4, REP15, RETNLB, RFX6, RGMB, RGS13, RGS5, RHOV, RIIAD1, RNASE1, RNF43, ROBO1, ROBO2, RORA, RORC, RPS4Y1, RRM2, RSPO3, RUNX1T1, S100A12, S100B, S100P, SCG2, SCG3, SCG5, SCGN, SCNN1A, SDCBP2, SEC11C, SELENBP1, SELENOK, SELENOM, SELL, SERPINA1, SFXN1, SH2D6, SH2D7, SIT1, SLC12A2, SLC18A2, SLC26A2, SLC26A3, SLC29A4, SLC6A8, SLC7A5, SLPI, SMIM14, SMOC2, SOCS3, SOD3, SOX9, SPDEF, SPIB, SPOCK2, SPP1, STAB1, STMN1, STXBP6, SULT1B1, SVOPL, TAGLN, TBC1D4, TCL1A, TFF1, TGFBI, THBS1, THBS4, TIGIT, TIMP3, TK1, TKT, TMEM61, TMIGD1, TNFAIP3, TNFRSF17, TNFRSF25, TNFSF13B, TRAT1, TRIM29, TRPM5, TTR, TUBB, TYMS, UBD, UBE2C, UCN3, UGT2A3, UGT2B17, VCAN, VWA5B2, VWF, WFDC2, XCL2
Column: 41588_2025_2193_MOESM4_ESM.xlsx-Supp_Table_2_Xenium_gene_panel-Supplementary_Table_2_Xenium_panel_gene_list

Genes (9): CLCA1, DMBT1, DUOX2, FCGBP, MUC2, OLFM4, REG1A, REG1B, TFF3
Column: 41588_2025_2193_MOESM9_ESM.xlsx-5C-features_plot

Genes (206): A2M, ADAM10, ADAM15, ADAM17, ADAM28, ADCYAP1, ADM, AGRN, AIMP1, ANGPTL4, ANXA1, ANXA2, APOA2, APOE, APP, B2M, BGN, BMP2, BMP8B, C1QA, C1QB, C3, C4BPA, CALM1, CALM2, CALM3, CCL11, CCL17, CCL19, CCL21, CCL22, CCL28, CCL3, CCL4, CCL5, CCN1, CCN2, CD14, CD177, CD1D, CD22, CD274, CD28, CD34, CD38, CD40LG, CD48, CD52, CD55, CD58, CD70, CD72, CD80, CDH1, CEACAM5, CEACAM6, CIRBP, CLEC2D, COL12A1, COL14A1, COL15A1, COL18A1, COL1A1, COL1A2, COL3A1, COL4A1, COL4A2, COL5A1, COL5A2, COL6A1, COL6A2, COL6A3, COMP, COPA, CP, CSF1, CTHRC1, CXCL12, CXCL14, CXCL2, CXCL8, CXCL9, DCN, DLL1, EFNB2, F13A1, FAM3D, FBLN1, FBN1, FGF16, FGF7, FLT3LG, FN1, GNAI2, GPI, GREM1, GRN, GUCA2A, GZMA, GZMB, HDC, HEBP1, HSPG2, ICAM1, ICAM3, ICAM5, IGF1, IL12B, IL16, IL1B, IL6, INHBA, ITGAV, ITGB2, JAG1, JAG2, L1CAM, LAMA3, LAMA4, LAMB1, LAMC1, LCN2, LEFTY1, LGALS1, LGALS3, LGI4, LIPH, LPL, LRRC4B, LTB, LUM, LYZ, MDK, MFGE8, MIA, MMP12, MMP2, MMP7, MMP9, MMRN2, MRC1, MUC2, MYL9, NAMPT, NECTIN2, NID1, NLGN2, NLGN4X, NRG1, NRG2, NRXN1, PDGFA, PDGFB, PI3, PLA2G2A, PLAT, PLAU, PLTP, PMCH, PODXL, PODXL2, PSAP, PSEN1, PTGS2, PTPN6, RTN4, S100A4, S100A8, S100A9, SELL, SELPLG, SEMA4D, SEMA7A, SERPINE1, SERPINF1, SERPING1, SFTPD, SLIT3, SORBS1, SPARC, SPON1, SPON2, SPP1, ST6GAL1, TFF1, TFF3, TFPI, TGFB1, TGFB3, TGM2, THBS1, THBS2, THY1, TIMP2, TIMP3, TNC, TNFSF12, TNFSF13, TNFSF18, TNXB, VCAN, VEGFA, VEGFC, VSTM1, VWF, WNT5A
Column: 41588_2025_2193_MOESM9_ESM.xlsx-5EF-ligand_complex

Genes (180): ABCA1, ACKR2, ACKR3, ACVR2B, ADAM22, ADGRE5, ADORA2A, ADRB3, AGR2, ALOX5, APP, AQP1, BOC, C1QBP, C3AR1, C5AR1, CALCRL, CAV1, CCR4, CCR7, CD163, CD19, CD1A, CD2, CD22, CD226, CD247, CD248, CD27, CD28, CD36, CD3D, CD3G, CD4, CD40, CD44, CD46, CD47, CD5, CD53, CD68, CD69, CD72, CD74, CD79A, CD80, CD81, CD8A, CD9, CD93, CD96, CDH11, CDH2, CEACAM1, CEACAM5, CLEC14A, CNR1, CSF2RA, CSF3R, CXCR3, CXCR4, DDR1, DPP4, DYSF, ENG, ERBB2, ERBB3, ESAM, F2R, F2RL1, F3, FCGR2A, FCRL4, FGFR1, FLT1, FLT3, FLT4, FPR1, FPR2, FPR3, FZD3, GPC1, GPNMB, GPR20, GUCY2C, HRH4, IFNAR1, IGF2R, IL6R, INSR, ITGA1, ITGA2, ITGA4, ITGA5, ITGA6, ITGA7, ITGA9, ITGAL, ITGAV, ITGAX, ITGB1, ITGB2, ITGB3, ITGB5, KDR, KLRB1, KLRD1, KLRG1, LAG3, LAIR1, LAMP1, LDLR, LILRB1, LILRB2, LPAR1, LRP1, LRP4, LRP5, LRP8, LSR, LY96, MCAM, MERTK, MET, MS4A4A, MUC1, MYLK, NGFR, NLGN2, NOTCH2, NOTCH3, NRP1, NRP2, NRXN1, NT5E, NTRK1, PDGFRA, PDGFRB, PECAM1, PLAUR, PLD2, PLXDC1, PLXNC1, PODXL, PTPRB, PTPRC, PTPRF, PTPRJ, PTPRS, RAMP2, RAMP3, RIPK1, ROBO4, S1PR1, SCARA5, SDC1, SDC2, SDC3, SDC4, SELL, SIGIRR, SIGLEC10, SIRPA, SLC40A1, SORL1, SORT1, ST14, THY1, TLR2, TNFRSF13B, TNFRSF17, TNFRSF18, TNFRSF1A, TNFRSF1B, TNFRSF25, TREM1, TREM2, TSPAN1, VIPR1, XCR1
Column: 41588_2025_2193_MOESM9_ESM.xlsx-5EF-receptor_complex

Genes (24): ADAMDEC1, APOC1, APOE, CCL18, CD9, CHI3L1, CHIT1, CSTB, DES, DNASE1L3, FN1, FOLR2, JCHAIN, LPL, LYVE1, MARCO, MGP, MMP9, PLTP, RNASE1, SELENOP, SLC40A1, SPP1, VCAN
Column: 41588_2025_2193_MOESM15_ESM.xlsx-7A-features_plot

Paper: PMC12165841
